Paper: PMC9044003
Gene lists read by software from the paper's tables and supplementary files (Rummagene). Names were converted to human gene symbols, whatever the organism studied; row order is not kept.

Column: main.nxml--Unnamed_14
Caption: with increased AD-risk in this FCA3DS AA case-control series (OR=1·65, unadjusted-p=1·13E-02; OR=1·52, unadjusted-p=2·99E-03, respectively) (**Table 2**)  Significant cis eQTLs that are also associated with AD-risk in the FCA3DS AD case-control series. WES variants within 1Mb of AKAP9 and ABCA7 that remained significant after FDR correction (cis eQTLs) and which had a nominal p-value for association with AD-risk in 420 FCA3DS AD cases and CU controls are shown. rsID: dbSNP ID of the eQTL; Chr: chromosome; Position: hg38; A1: tested allele; A2: reference allele; ß: coefficient of eQTL linear regression model; P: p-value (F-test); Q: FDR q-value. Also shown are the AD-risk association results, including AD-risk odds ratio (OR), p-value (T-test) and MAFs of variants in the 474 FCA3DS AD cases and controls, and ORs and p-values from the Kunkle et al. AD-risk GWAS in NHW.14 Variant annotation shows the gene proximal to the variant, its exonic function (syn: synonymous; nonsyn: nonsynonymous missense variant) and Regulome score25 obtained from ANNOVAR.24P5·83E-02CYP51A1AKAP9ANKIB14·87E-02ABCA7
Genes (5): ABCA7 AKAP9 ANKIB1 CYP51A1 OCA2

Column: mmc1.xlsx-Table_S1-Table_S1_Genes_targeted_on_the_nanoString_custom_panel; mmc1.xlsx-Table_S2-Table_S2_nanoString_Probe_Design_Data; mmc1.xlsx-Table_S2-Unnamed_8; mmc1.xlsx-Table_S3-Table_S3_Isoform_Coverage; mmc1.xlsx-Table_S3-Unnamed_2
Genes (50): A2M ABCA7 ACTB AIF1 AKAP9 AOAH APOE APP BIN1 BLNK CCL2 CD14 CD33 CLU CR1 CRH CSF1R CX3CR1 CXCL16 HCK HDAC1 HDAC2 HDAC6 HDAC7 ICAM1 IL16 IL18 IL1B IL1RN IL33 IL4 ITGAL ITGB2 LRP1 LY86 LY96 LYZ MS4A6A NINJ2 OAZ1 PICALM SORL1 SP1 SPI1 STAB1 STAT1 TGFB1 TLR4 TNFRSF1A TNFRSF1B

Column: mmc1.xlsx-Table_S4-Table_S4_Plasma_mRNA_DGE_results
Genes (41): A2M ABCA7 AIF1 AKAP9 AOAH APOE APP BIN1 BLNK CD14 CD33 CLU CSF1R CX3CR1 CXCL16 HCK HDAC1 HDAC2 HDAC7 IL16 IL18 IL1B IL1RN IL33 ITGAL ITGB2 LRP1 LY86 LYZ NINJ2 OAZ1 PICALM SORL1 SP1 SPI1 STAB1 STAT1 TGFB1 TLR4 TNFRSF1A TNFRSF1B

Column: mmc1.xlsx-Table_S5-Table_S5_Plasma_eQTLs_that_achieve_FDR_q_0_05
Genes (22): ABCA7 AKAP9 BIN1 CD33 CLU CX3CR1 CXCL16 HCK HDAC1 HDAC2 HDAC7 IL18 IL1B IL1RN LRP1 LY86 LYZ OAZ1 SORL1 SP1 SPI1 TNFRSF1A

Column: mmc1.xlsx-Table_S5-Unnamed_22
Genes (65): ABCA7 ADCY6 AGBL2 AKAP9 ANKIB1 ARFGAP2 ARHGAP1 BIN1 BTBD2 CAGE1 CLU COL2A1 CX3CR1 CXCL16 CYP51A1 F13A1 GATAD1 GNG7 GPX4 GRIK4 HCK HOATZ IL1RN IL36G IL36RN IZUMO4 KBTBD4 KIF3B KLK1 KLK11 KRIT1 KRT82 LRP1 LRP4 LRRC4B LRRD1 LSM7 LYZ MARCKS MBD3 MIER2 MTERF1 MYH14 MYO7B NT5DC4 NUP160 PFKM PHB2 POLRMT PSD4 PTP4A2 PTPRJ RAPSN RARG RREB1 SAMD9 SBNO2 SC5D SCAMP4 SCNN1A SLC39A3 SORL1 SPOCD1 TTL YEATS4
